Paper: PMC10203874
Gene lists read by software from the paper's tables and supplementary files (Rummagene). Names were converted to human gene symbols, whatever the organism studied; row order is not kept.

Column: Data_Sheet_1.docx-0-Plot; Data_Sheet_1.docx-2-Unnamed_0
Caption: County and Maqin County in the Guoluo Tibetan Autonomous Prefecture of Qinghai Province, China (**Supplementary Figure S1**)  Click here for additional data file
Genes (6): GPANK1, MSH5, BAG6, PRB3, CLIC1, C6orf47
